Paper: PMC12374808
Gene lists read by software from the paper's tables and supplementary files (Rummagene). Names were converted to human gene symbols, whatever the organism studied; row order is not kept.

Column: ijbsv21p4701s1.pdf-4-Target_Gene
Genes (11): VEGFA, IL4, IL6, CD44, CDH2, HAS2, VIM, TNFAIP6, CDH1, PLK1, IL10

Column: ijbsv21p4701s1.pdf-5-TGFB1
Genes (5): CD163, GAPDH, SMAD2, MRC1, IL12B

Column: ijbsv21p4701s1.pdf-6-Target_Gene
Genes (6): CD274, TNFAIP6, VEGFA, SNAI2, SNAI1, IL6
